Paper: PMC9037156
Source: Rummagene, which extracts columns of genes from supplementary tables. Genes are given as human symbols even where the study used another organism, and not in the table's order.

Column: Table2.XLSX-Disgenet-Gene
Caption: Click here for additional data file
Genes (330): ELAVL2, IL1A, FOXK1, SMAD3, PLAU, C4BPA, TP53, POSTN, TNFSF11, BCL2, AMH, PRKAR1A, TGFBR3, KL, GSTM1, LEPR, EIF2AK3, CCL4, CHADL, CCL2, SAMSN1, PEPD, CARD14, PON1, GPC3, S100A12, FN1, ESR1, HMGB1, IL1R1, BTNL8, SLC52A1, CXCL1, GTF3A, LTBP1, ANGPT2, AGT, MMP1, CXCL8, CRP, BTNL2, GMDS, EEF1A1, LPAR1, HSPG2, COMP, AOC3, SBNO1, ACE, CREB1, CDAN1, ADCYAP1, PPARA, BAK1, ADAMTS9, TGFA, TACR1, PIK3CG, SMUG1, CALCA, APLN, FGF18, NLRP3, NME8, LBP, PTPN5, POU5F1, EGF, TGFBR1, SLC26A2, GLT8D1, IL34, TENT5A, SLBP, MMP9, IL6, FAS, EPAS1, TNF, IL17F, AGER, PITX1, PCYT1A, CCR6, XCL2, GNL3, IL1B, HSPA14, UBE3B, COL11A2, SULF1, COX8A, CYBB, IL18R1, FOXO1, MAP2K6, MMP2, ADIPOR1, SYT1, SFRP1, TLR9, TLR4, ALB, ALDH1A2, SPINK1, MYD88, TNFRSF17, CD36, PDZK1, WNK1, NOG, NLRP1, TGFB1, PCSK6, KIAA1217, ACP5, ASPSCR1, DDR2, CTRL, HDAC7, AR, CSF3, DOT1L, MZB1, SOCS3, AGTR1, IL22, MSTN, PRG4, DKK1, FTO, CCR7, CDK4, KHDRBS1, IL17A, CPOX, GDF5, TNFAIP6, EIF3K, LUM, PIK3CD, PDE3B, ADAM12, ABCB6, R3HDM2, MMP13, SERPINB2, PLIN1, TSPO, PENK, CXCL10, BMP5, BAX, LEP, CCL20, CD44, CDH2, COL2A1, TIMP2, IL18, GDF6, MMP8, FUT4, CFP, TRPV1, BAG6, AQP1, SPCS1, LOXL2, HLA-DPB1, CTNNB1, MMP3, CCL11, UCMA, ASPN, SPP1, ERG, AKNA, TIMP1, TLR2, TWIST1, CHI3L1, TNFRSF11B, GNAS, NFAT5, LCTL, ACAN, IL10, CTSK, SEMA6A, CYBA, KALRN, POMC, NT5DC2, MOK, CSE1L, FASLG, CCL4L1, BCAR1, CDX2, FST, COL9A2, COX5A, ITIH1, IGF1, PLK2, SLC6A5, UQCC1, THBS4, FABP4, ACR, RETN, DYNC1I1, CLEC11A, IGF1R, TRAF3, MED12, GLIS3, ADAMTS3, WWP2, SLC14A1, BCL9, CNR2, HSPD1, SMG6, PRNP, LRP2, PI3, NR1I2, TBX1, PIK3CA, ADAMTS5, PDCD1, GRK5, GORASP1, BPI, IL4, SUPT3H, RHOB, NGF, ADAMTS14, ACLY, CCL4L2, SREBF2, CHRM3, ADAMTS4, NF1, PTGES, TCF21, TNFRSF1B, MAGI1, PTGS2, PTGER4, CTNND1, REN, CCDC33, OLR1, MAPK8, IL13, HIF1A, SDC4, ZNF410, NTRK1, KDM5D, AP3B1, SOX9, IL23A, CCR2, TNFRSF1A, CCN2, CCND1, USP8, COL11A1, MGP, FRZB, BGLAP, CRADD, ENHO, CALM1, TCP1, GREM1, SIRT1, GSTT1, VEGFA, TAC1, EFEMP1, FOXP3, RUNX2, THRSP, TLR3, AGAP1, SLC8A1, USF1, NHS, PCDHGA12, CORO7, TGM2, HFE, GLA, PRDX2, IL1RN, VIP, HSPA4, CCL3, BDKRB2, ANKRD6, PTH, ADIPOQ, CDK2, STC1, F2RL1, PAPSS2, ITGAV, BUD31, MT-CO2, LRCH1, IL16, SOST, CD40, CIRBP, RELA, SERPINE1, VDR, SLC22A3, IL21, ESR2, PIK3CB, SIK1, GSDMD, POU5F1B

Column: Table1.XLSX-SwissTargetPrediction-Common_name
Caption: Click here for additional data file
Genes (97): CA13, IKBKB, TDP1, HSP90AA1, IL2, GRK3, EGFR, ALDH2, CA1, NMUR2, ADORA2A, OPRM1, CYP19A1, SLC5A2, KDM2A, VCP, PPARG, AKT1, SIGMAR1, PTPN1, PTGES, CA12, KISS1R, F7, KLK2, BCL2L1, SLC29A1, ADRA2A, PTGER3, CYP1A1, TOP1, ACHE, GRK7, APP, ABCC1, PRKCA, BCHE, BAD, LCK, OPRD1, PRKACA, CD38, KCNH2, F10, CYP1B1, ABCB1, SLC5A1, NOS2, GRK6, PTGS2, GRK2, KCNA3, GRK5, GRK4, SQLE, TP53, PLA2G1B, TERT, NQO2, KLKB1, PRKCG, PRKCZ, BACE1, CA4, BCL2, PRKCD, XDH, CA7, F2, ADORA1, PTPRA, DUSP3, CCR1, KDM6B, TNF, ALOX5, NFKB1, KLK1, CYP1A2, PLG, RELA, PRKCB, ABCG2, PRKCE, KDM1A, PDE5A, CA14, RPS6KA3, PRKCH, AKR1B1, ADORA3, CA2, ADRA2C, NOX4, DRD2, SERPINE1, GRK1

Column: fphar-13-811808.nxml--Target
Caption: that 17 out of 21 genes met the criteria of affinity < −7 kcal/mol (**Table 4**)  Affinity of gene binding to ICAESR1PDE3BESR2CTSKTNFRELAMMP1PPARA
Genes (5): MMP9, IGF1, TNF, PTGS2, ESR1

Column: fphar-13-811808.nxml--The_Targets
Caption: that 17 out of 21 genes met the criteria of affinity < −7 kcal/mol (**Table 4**)  Affinity of gene binding to ICAESR1PDE3BESR2CTSKTNFRELAMMP1PPARA
Genes (9): MMP13, CDK2, IGF1, IGF1R, MMP2, PIK3CD, MMP9, PTGS2, MMP3

Column: fphar-13-811808.nxml--The_Targets_1
Caption: that 17 out of 21 genes met the criteria of affinity < −7 kcal/mol (**Table 4**)  Affinity of gene binding to ICAESR1PDE3BESR2CTSKTNFRELAMMP1PPARA
Genes (8): RELA, ESR2, PPARA, PDE3B, MMP1, CTSK, ESR1, TNF
